Paper: PMC6382869
Gene lists read by software from the paper's tables and supplementary files (Rummagene). Names were converted to human gene symbols, whatever the organism studied; row order is not kept.

Column: 41598_2018_Article_35876.nxml--Gene_cluster_1
Caption: analysed using bioinformatics tools to explore their biological function (Fig. 1). As shown Table **3**  Functional annotation clustering according to DAVID Functional Annotation Clustering Tool integrated in DAVID Bioinformatics ResourcesTIA1RBMS1IGF2BP3NCLHNRNPA0RBM19Gene cluster 2MAP4K4MAPKAPK2WEE1BMP2KHIPK3CHEK1Gene cluster 3KRT85KRT19LMNB1VIMKRT7LMNB2Gene cluster 4RAB21RHOGRAB9BRHOBRAB30RAB27BGene cluster 5CDCP1SLC16A10SLC7A11SLC38A1SLC7A1SLC38A5SLC38A2Gene cluster 6SLC25A1SLC25A32SLC25A24UCP2SLC25A13SLC25A22Gene cluster 7CLDN12TMEM251C2orf74C17orf80TVP23BTMEM59RFT1CA12TMEM87ATMEM106CSLC8A5TMEM41BNIPAL2FAM69AACP2SLC35B3PRRG4YIF1B
Genes (54): ACP2, BMP2K, CA12, CDCP1, CHEK1, CLDN12, DEMA1, DIPK1A, HIPK3, HNRNPA0, IGF2BP3, KRT19, KRT7, KRT85, LMNB1, LMNB2, LYSET, MAP4K4, MAPKAPK2, MTNAP1, NIPAL2, NUCLEOLIN, PRRG4, RAB21, RAB27B, RAB30, RAB9B, RBM19, RBMS1, RFT1, RHOB, RHOG, SLC16A10, SLC25A1, SLC25A13, SLC25A22, SLC25A24, SLC25A32, SLC35B3, SLC38A1, SLC38A2, SLC38A5, SLC7A1, SLC7A11, TIA1, TMEM106C, TMEM41B, TMEM59, TMEM87A, TVP23B, UCP2, VIM, WEE1, YIF1B
